Paper: PMC10836805
Gene lists read by software from the paper's tables and supplementary files (Rummagene). Names were converted to human gene symbols, whatever the organism studied; row order is not kept.

Column: jci-134-169225-s043.xlsx-Fig_4I-Unnamed_1
Genes (55): CX3CL1 MIF CSF2 PF4 IFNL1 IL5 CCL5 TNFSF12 TNFSF11 CXCL12 EBI3 IL36A WNT1 OSM IL6 CSF3 IL17A IL37 TNF UCN2 CSF1 TNFSF10 EPO IL1A CNTF CCL11 LIF WNT3A IFNB1 PRL IL1RN IFNG IFNA2 WNT5A IL18 SPP1 IL32 IL2 IL3 IL13 FLT3LG EDN1 IL10 CXCL8 IL33 C5 IL15 IL27 IL22 THPO IL1B CD40LG IL17C CCL2 IL4

Column: jci-134-169225-s043.xlsx-Fig_4I-Unnamed_8
Genes (43): IL1A IFNB1 CX3CL1 IL1B CXCL12 IL22 CD40LG IL6 IL15 PF4 IL21 WNT3A IL33 EDN1 SPP1 IL4 IL1RN IL17A WNT5A MIF CSF1 UCN2 CXCL8 IL3 TNFSF10 EPO IL10 IL5 OSM IL2 PRL CSF3 IFNA2 IFNL1 CSF2 TNF CCL5 IL24 IL13 IFNG TNFSF13 TNFSF11 IL18

Column: jci-134-169225-s043.xlsx-Fig_6D-SFRP4_FB; jci-134-169225-s043.xlsx-Fig_6D-CXCL13_FB
Genes (6): TEAD1 TEAD2 YAP1 TEAD3 WWTR1 TEAD4

Column: jci-134-169225-s043.xlsx-Fig_6E-SFRP4_FB
Genes (88): VEGFA WNT3A PF4 KITLG AGT IL32 FGF2 SPP1 CCL3 AMH IFNB1 TNFSF10 OSM WNT1 IL6 IGF1 BMP10 GDNF FGF8 INHBA HBEGF TNFSF13B INHBB PDGFB MDK TNFSF11 BMP7 TNFSF12 LIF CXCL12 IL1A IL21 BMP2 GDF9 CXCL3 TIMP1 ANGPT2 LEP GDF2 IFNL1 IL13 EBI3 FGF7 PRL CD40LG PDGFC IL17A BMP4 MSTN HGF IL3 TNF BMP6 CSF1 IL33 IL2 IL7 IL27 AREG C5 EDN1 IL24 NRG1 EGF CSF3 IL1B NGF CX3CL1 CSF2 IFNG IL5 THPO IFNA2 IL11 CCL2 TGFB3 TGFA CCL5 CXCL8 JAG1 EPO IGF2 IL15 TGFB2 GDF11 TGFB1 CCN2 IL4

Column: jci-134-169225-s043.xlsx-Fig_6E-CXCL13_FB
Genes (120): IL4 AIMP1 CXCL3 FGF7 PDGFB IL2 IL25 IGF1 IL32 TNFSF13B GAS6 BTC WNT1 GDF2 FGF3 FASLG CXCL2 IL12A IL18 IL1B IL3 INHBA IL27 NRG1 CCL2 KITLG NGF IFNE IL17C IL5 EGF EPO CRH IL36A CXCL8 TIMP1 EDN1 TGFA IL11 FLT3LG TNFSF11 PGF IFNB1 TGFB2 NAMPT CSHL1 BMP7 IL1A BMP6 CCL5 IL33 IL17F MDK IL23A IL15 FGF9 OSM SPP1 NTN1 CTF1 WNT5A THPO MIF TNFSF14 HGF VEGFA CCN2 FGF10 GDF11 IL36G FGF8 BMP2 INHBB AGT PRL LEP IL13 ANGPT1 IL22 ANGPT2 CCL11 IFNL4 IFNG IL7 CNTF IL6 TNFSF10 IFNL1 TGFB1 TGFB3 GDNF PF4 IL24 FGF2 GDF9 CD40LG LIF EBI3 BMP4 WNT3A CSF2 IFNA2 AMH FGF1 JAG1 IL17A TNFSF12 IFNA4 IL36B EREG IL12B TNF LTA CXCL12 C5 CSF1 CSF3 CX3CL1 GH1 IL21

Column: jci-134-169225-s043.xlsx-Fig_S9A-CXCL13_FB
Genes (292): NAB2 MAFB COMMD3-BMI1 FOSB ZEB1 NCOA4 EGR2 MYOCD YBX1 NFAT5 TCF7L2 CARM1 RUNX1 HDAC3 FOXO4 DACH1 ELK1 KAT2B ETS2 EZH2 STAT1 REL KLF6 ERG TP63 GATA1 NFIC GPS2 HNF4A STAT6 ETS1 GFI1 GLI3 KLF11 NKX2-1 PITX2 ACTN4 NFKB1 PRDM16 MYF6 RFX5 ATF4 ARRB1 CEBPD POU5F1 KLF2 SOX7 IKZF2 SMAD4 HOXA10 HOXC8 TFEB CEBPB TFAP2A PSMD10 ID1 PML SNAI2 ARNT2 FOXA1 RBPJ CDKN2A CUX1 HIF1A ING1 PIAS4 BACH2 EPAS1 HMGA1 DDIT3 SIM1 GLI1 BRCA1 TAL1 SQSTM1 MLXIPL HOXD3 KMT2D IKZF1 TWIST2 TP53 SMAD1 NFKBIZ TARDBP TBX5 SATB2 MITF NCOA2 IRF9 TGIF1 AIRE TAF4B SPDEF NONO NOSTRIN HNF1B HOXA9 EOMES ECSIT NPM1 NFIX KLF5 XBP1 TRIM24 HDAC4 PHB1 CNOT7 SS18 FOXL2 EGR1 ID3 FOXO1 FOSL1 ZBTB16 SRF FOXP3 CREM LDB1 BHLHE40 IRF8 RUNX2 NKX2-3 ARID1A STAT5B SIRT2 HDAC2 EHMT1 FOXO3 HSF1 ARNT SPI1 IRF2 ZEB2 HLX MXD1 PIAS1 ETV5 ELF4 PPARGC1A EP300 SP1 CBFB VDR CEBPA JUNB NCOA3 HOXA5 SOX3 RELB CYLD FLI1 ETV4 FOSL2 HOXA3 SMARCA4 FOS CTNNB1 TP73 HMGB1 MDM2 TSC22D3 NUPR1 HMGB2 SIRT1 CIITA WBP2 SMARCA5 MYC BTG2 GLI2 KDM3A TEAD3 SREBF2 MRTFA BCL6 SOX6 MED16 BCL3 HIRA TWIST1 TRIM28 PPRC1 IFI16 MDM4 MYB SP3 SIN3A STAT3 IRF1 TAF4 SP110 FOXC1 MBD2 TEAD1 CBX5 MEOX2 NFKBIA SCX NFE2L2 SATB1 SNAI1 EBF1 WWTR1 JUND TCF12 FOXC2 TEAD4 SOX1 LMO2 TEAD2 IRF4 VHL IRF7 FOXM1 POU2F2 TFAP2C CREB1 YAP1 NFKBIB NFATC1 CCND1 SRA1 LEF1 SMAD7 CALR SREBF1 SMAD2 EHF STAT5A NEUROG1 NLRC5 E2F1 MEF2D RUNX3 IRF3 GATA4 IKZF3 PRDM1 ATF3 NOTCH3 MYCL SOX9 KLF4 YY1 ELF3 WT1 MTF1 ID2 ZFP36 TRPS1 BACH1 NFYA GLIS2 SOX2 MEF2C SMAD5 CBFA2T3 OTX2 HDAC1 STAT4 HAND2 NFATC2 HIC1 STAT2 IRF5 ESRRA RB1 E2F3 SKIL USF1 SMARCB1 HTT FHL2 MYCN TCF3 CBL CITED2 JUN HDAC6 PDX1 NFKB2 NOTCH1 NRF1 CREBBP GMNN PIAS3 TCF4 SMAD3 RELA ATF2 KDM5B MRTFB

Column: jci-134-169225-s043.xlsx-Fig_S9A-SFRP4_FB; jci-134-169225-s043.xlsx-unknown-Unnamed_0
Genes (252): JUNB MYF6 FOXP3 IRF1 ERG SMARCA4 RFX5 NEUROG1 HDAC6 IRF4 BACH1 RUNX2 SOX11 EPAS1 HSF2 VDR CREB3L1 KLF6 TEAD1 SP110 SIRT1 YBX1 IFI16 HDAC5 FOSL1 PAX5 MITF HOXD10 SATB1 FOS KLF5 ISL1 PYCARD HSF1 NFYA POU2F2 TCF3 SMARCB1 HTT CNOT7 EHF FOXO3 NOTCH3 SIN3A SP3 HDAC3 SMAD7 PPP1R13L JUN HIC1 CREBZF STAT2 EP300 MRTFB KLF4 TWIST2 BRCA1 HDAC2 MEOX2 MTA1 HOXA10 TEAD3 ETV4 IRF7 RELA MRTFA SKIL ID2 TFEB SNAI1 LMX1B WWTR1 CBFA2T3 POU2AF1 KDM3A HAND2 HOXA3 BACH2 CALR ETS1 TWIST1 SPI1 HNF4A FOXO1 IRF8 NFKB1 STAT4 USF1 KLF11 CLOCK MYCN FOXA2 STAT5A HOXC6 LMO2 TCF4 DDIT3 LEF1 NRF1 ATF4 HOXA4 CITED2 MDM2 ID3 SMAD2 CDKN2A STAT3 GLI3 TP63 TAL1 STAT1 BCL6 GLIS2 HEY1 TP73 ZBTB48 SMAD3 FHL2 SCX HMGA1 NOTCH1 TAF4 SRF NOSTRIN NCOA3 NKX2-3 ING1 YAP1 TEAD4 IRF5 NEUROG3 FOXO4 FOXM1 SOX7 NOTCH2 TSC22D3 CBL NONO KLF2 HNF1B HNF1A SATB2 HDAC4 PITX2 TRPS1 STAT6 CEBPA COPS5 IKZF1 NLRC5 PDX1 ELK1 TRIM24 ATF3 SP1 EOMES MEF2C SNAI2 JUND CREBBP NKX2-1 NFAT5 CREM SF1 ETV5 CIITA SOX4 RELB ZEB1 CREB3L2 FLI1 HIF1A KDM5A XBP1 MYC SMARCA5 IRF3 NAB2 E2F1 MED16 CTNNB1 STAT5B SREBF1 WT1 ATF2 TEAD2 TP53 MYOCD MYOD1 CBX5 EZH2 SMAD4 HOXB5 CTCF FOXL2 ARNT HLX PML SMAD5 NFE2L2 FOXC2 GATA6 LDB1 HOXC8 KAT2B SQSTM1 TFAP2A SMAD1 FOXA1 TFAP2C VHL KLF3 IRF2 MAFB ATF6 CEBPB MLXIPL CREB1 RBPJ SPDEF HDAC1 EGR1 MYB RUNX3 CEBPD CREB3 TBX5 NFKBIA GRHL2 PAX7 RUNX1 ELL2 ID1 YY1 ESRRA IKZF3 EHMT1 POU5F1 PLAG1 ELF4 REL NCOA1 NUPR1 GATA4 GLI1 HIF3A BHLHE40 HOXD3 AIP CCND1 RB1 PPARGC1A
